Paper: PMC13794214
Source: Rummagene, which extracts columns of genes from supplementary tables. Genes are given as human symbols even where the study used another organism, and not in the table's order.

Column: eh6c00183_si_001.pdf-3-Name
Genes (9): ATF6 BAX BCL2 CD36 DDIT3 GAPDH HSPA5 SREBF1 XBP1
